Paper: PMC9871786
Source: Rummagene, which extracts columns of genes from supplementary tables. Genes are given as human symbols even where the study used another organism, and not in the table's order.

Column: fnmol-15-1091498.nxml--Subfamily
Caption: drugs in clinical usage or under clinical trials in other cardiovascular and cerebrovascular diseases (**Table 5**)  Summary of drugs in clinical usage or under clinical trials targeting on chemokines and chemokine receptors in cerebrovascular diseasesCCL2CCR2CCR5CXCL12CXCR2CXCR4
Genes (12): CCR10, CCR2, CCR3, CCR4, CCR5, CCR6, CCR7, CCR8, CCR9, CXCR2, CXCR4, CXCR5

Column: fnmol-15-1091498.nxml--Chemokine
Genes (6): CCL17, CCL2, CCL5, CX3CL1, CXCL12, CXCL2

Column: fnmol-15-1091498.nxml--Receptor
Genes (6): CCR1, CCR2, CCR4, CCR5, CX3CR1, CXCR4

Column: fnmol-15-1091498.nxml--Chemokine_receptor
Genes (5): CCL2, CCL23, CCL5, CXCL12, CXCL8

Column: fnmol-15-1091498.nxml--Target
Genes (6): CCL2, CCR2, CCR5, CXCL12, CXCR2, CXCR4
